Paper: PMC10771635
Gene lists read by software from the paper's tables and supplementary files (Rummagene). Names were converted to human gene symbols, whatever the organism studied; row order is not kept.

Column: 12935_2023_Article_3202.nxml--Target_gene
Caption: STAT3 signaling, exhibit significant promise as oncogenes or tumor suppressors in this context (Table **2**)  MiRNAs indirectly target STAT3HMGB1HMGA1IL20RAPDLIM2PPP1R11IL-6IL-6RSOCS1 SOCS3SOCS3PIAS3JAK2FOXO4ADAM10PTENSIRT6
Genes (14): ADAM10, FOXO4, HMGA1, HMGB1, IL20RA, IL6, IL6R, JAK2, PDLIM2, PIAS3, PPP1R11, PTEN, SIRT6, SOCS3
